Source: Rummagene, which extracts columns of genes from supplementary tables. Genes are given as human symbols even where the study used another organism, and not in the table's order.

Genes (52): ATM, ATR, ATRX, BLM, BRCA1, BRCA2, BRIP1, CCL1, CCL13, CCL25, CCL3, CCL8, CHEK1, CHEK2, CXCL1, CXCL10, CXCL11, CXCL12, CXCL2, CXCL3, CXCL5, CXCL6, CXCL8, CXCR2, DCLRE1C, DNA2, EGF, EXO1, FEN1, HGF, IL6, LIG4, MIF, MRE11, NBN, NHEJ1, PALB2, PARP1, PARP2, PPBP, PRKDC, RAD50, RAD51, RAD52, RBBP8, RPA1, XRCC1, XRCC2, XRCC3, XRCC4, XRCC5, XRCC6
Column: 41419_2021_4454_MOESM1_ESM.docx-1-Target_gene
Caption: and molecular data from a panel of seven human HNSCC cell lines (Supplementary Table **1**)  Supplemental Tables and Figures

Paper: PMC8674332
